Gene lists read by software from the paper's tables and supplementary files (Rummagene). Names were converted to human gene symbols, whatever the organism studied; row order is not kept.

Genes (18): ATG16L1, MYD88, STK4, MAPK3, CD274, GAPDH, CASP7, CYCS, TIRAP, SQSTM1, BECN1, ATG7, ACTB, MAPK1, NFKB1, CASP3, TLR2, ATG5
Column: 11274_2024_4018_MOESM1_ESM.docx-0-Gene

Paper: PMC11098917
